Paper: PMC3730813
Source: Rummagene, which extracts columns of genes from supplementary tables. Genes are given as human symbols even where the study used another organism, and not in the table's order.

Column: 41385_2013_Article_BFmi201313.nxml--Unnamed_0
Caption: antagonists have been applied for the prevention and/or treatment of murine models of colitis (**Table 4**)  Therapeutic challenges of PRR manipulation for murine colitis models PowerPoint slideTLR2TLR3TLR4TLR5TLR9NOD2
Genes (6): NOD2, TLR2, TLR3, TLR4, TLR5, TLR9
